Paper: PMC12517688
Gene lists read by software from the paper's tables and supplementary files (Rummagene). Names were converted to human gene symbols, whatever the organism studied; row order is not kept.

Column: elife-106249-supp1.xlsx-Sheet1-IFN_signature
Genes (62): IRF8, HLA-C, IFI35, TRIM6, IFNAR2, ISG15, GBP2, IFIT3, IRF5, OAS1, IRF4, PSMB8, HLA-B, JAK2, SP100, SOCS1, ADAR, MX1, IFI27, HLA-A, IFITM1, ISG20, IRF3, B2M, BST2, IRF2, IFITM3, STAT1, PTPN2, USP18, IRF7, TRIM21, IFIT1, IFI30, OASL, EIF2AK2, TRIM26, GBP6, IRF9, SOCS3, PTPN11, XAF1, PTPN1, PTPN6, STAT2, RSAD2, IFNAR1, MX2, TRIM25, HLA-G, IRF1, IFNB1, OAS3, CIITA, TRIM14, SAMHD1, OAS2, GBP4, IFITM2, JAK1, TYK2, IFIT2

Column: elife-106249-supp1.xlsx-Sheet1-AP_signature
Genes (16): B2M, ERAP2, TAP2, TAP1, CANX, LNPEP, ERAP1, HLA-C, TAPBP, PDIA3, CALR, SAR1B, PSMB8, HLA-A, HLA-B, IFI30
